Paper: PMC10764033
Gene lists read by software from the paper's tables and supplementary files (Rummagene). Names were converted to human gene symbols, whatever the organism studied; row order is not kept.

Column: fneur-14-1310419.nxml--Unnamed_1
Caption: with sodium channel gene variant-related childhood epilepsy, comprising 37 girls and 57 boys (see **Table 1**)  Clinical findings of novel and reported sodium channel gene variantsSCN1ASCN2ASCN8ASCN9ASCN1BSCN3ASCN11A
Genes (7): SCN8A, SCN1A, SCN3A, SCN11A, SCN2A, SCN9A, SCN1B
